Paper: PMC6592142
Source: Rummagene, which extracts columns of genes from supplementary tables. Genes are given as human symbols even where the study used another organism, and not in the table's order.

Column: medscimonit-25-4485.nxml--Gene_Symbol
Caption: randomly divided into the training set (n=252) and validation set (n=252, detail shown in **Table 1**)  The characteristics of 11 chemokines associated with overall survival in the training set of 252 HNSC patients (n=252, TCGA)CCL2CCL7CCL22XCL2CXCL5CXCL8CCR4CCR6CCR7XCR1CX3CR1
Genes (23): CCL14 CCL27 CCR4 CCR6 CCL18 CCL28 CCL24 CCR3 CCL2 CCL21 CCL17 CCR7 CCL13 CCL11 CCL22 CCL7 CCR8 CCL20 CCL19 CCL23 CCR1 CCL3 CCR10

Column: medscimonit-25-4485.nxml--Gene_Symbol_1
Genes (22): CXCL3 XCR1 CX3CL1 CXCL2 CXCL17 XCL1 CXCL11 CXCL16 CX3CR1 CXCR6 CXCL8 CXCL14 CXCR1 CXCL9 CXCL12 CXCL10 CXCR4 CXCR3 XCL2 CXCR2 CXCL5 CXCL6

Column: medscimonit-25-4485.nxml--Gene_symbol
Genes (11): XCL2 CCL22 CCL2 CCR4 XCR1 CXCL8 CCR6 CCR7 CCL7 CX3CR1 CXCL5
